Source: Rummagene, which extracts columns of genes from supplementary tables. Genes are given as human symbols even where the study used another organism, and not in the table's order.

Genes (51): A2M, AFM, AGT, AHSG, APOB, APOD, APOH, APOM, ATRN, AZGP1, BTD, C1RL, C3, C4B, C8A, CFH, CFHR1, CFI, CLU, CP, F12, F13B, F2, FBLN1, FN1, GC, HP, HPX, HRG, ITIH2, ITIH3, JCHAIN, KLKB1, KNG1, LUM, MST1, ORM1, ORM2, PLG, PON1, PZP, SELENOP, SERPINA1, SERPINA3, SERPINA6, SERPINA7, SERPINC1, SERPING1, SHBG, VTN, VWF
Column: au6c00875_si_002.xlsx-Curated_glycopeptides-Gene_Name

Genes (38): A2M, AFM, AGT, AHSG, APOB, APOD, APOH, APOM, ATRN, AZGP1, C4B, CFH, CFHR1, CFI, CLU, CP, F13B, F2, FN1, HP, HPX, HRG, ITIH3, JCHAIN, KLKB1, KNG1, LUM, ORM1, ORM2, PON1, SELENOP, SERPINA3, SERPINA6, SERPINA7, SERPINC1, SERPING1, SHBG, VTN
Column: au6c00875_si_003.xlsx-Curation_added_features-Gene_Name

Genes (16): AFM, AHSG, APOB, APOH, CFH, CFI, CP, F2, HP, HPX, KNG1, ORM1, SERPINA3, SERPING1, TF, VTN
Column: au6c00875_si_004.xlsx-iRT_standards-Gene_Name

Paper: PMC13625512
